Gene lists read by software from the paper's tables and supplementary files (Rummagene). Names were converted to human gene symbols, whatever the organism studied; row order is not kept.

Genes (19): FAU, HTR1E, PSMD1, RPS13, RPS15, RPS16, RPS17, RPS18, RPS19, RPS20, RPS21, RPS23, RPS24, RPS25, RPS26, RPS27, RPS28, RPS29, RPS5
Column: 12889_2023_15622_MOESM1_ESM.docx-1-S36
Caption: Supplementary Material 1

Paper: PMC10123991
